Paper: PMC10189495 (part 2 of 11)
Source: Rummagene, which extracts columns of genes from supplementary tables. Genes are given as human symbols even where the study used another organism, and not in the table's order.

Column: mmc10.xlsx-CACNA1C_wk7-Gene
Caption: S2 and S7, Data S5 and S6, and Tables S4, S5, S6, S7, S8, **S9**  Table S9. Interactor and non-interactor genes in the 19 individual IP and the 9 combined datasets, related to Figure 2
Genes (902): A2M AARS1 ABCA1 ABCA3 ACAT1 ACAT2 ACLY ACOT7 ACSL4 ACTA1 ACTB ACTG1 ACTR1A ACTR3 ACVR1B ACVR2A ADAM10 ADAM12 ADCY8 ADD1 ADD2 ADGRL1 ADGRL2 ADGRL3 AFDN AGAP1 AGAP3 AGPS AK1 AKAP12 AKAP9 ALB ALCAM ALDOA ALDOC ALK ANK2 ANK3 ANO2 ANXA2 ANXA6 AP2A1 AP2A2 AP2B1 AP2M1 AP2S1 AP3D1 APLP1 APLP2 APP ARF1 ARF4 ARF6 ARG1 ARGLU1 ARHGDIA ARL6IP1 ARL6IP5 ARL8A ARL8B ARPC2 ARPC3 ARPC4 ASIC1 ASTN1 ATAD3A ATAD3C ATAT1 ATL1 ATP1A3 ATP1B1 ATP1B3 ATP2B1 ATP2B2 ATP2B3 ATP2B4 ATP2C1 ATP5F1A ATP5F1B ATP5F1C ATP5F1D ATP5MF ATP5PB ATP5PD ATP5PO ATP6V0A1 ATP6V0D1 ATP6V1A ATP6V1B2 ATP6V1E1 ATP6V1H ATP8A1 ATP8A2 ATP9A AUH AZGP1 BASP1 BCAM BDNF BMPR2 BRINP3 BTF3L4 C19orf53 C1orf35 C4A CACNA2D1 CACNB1 CACNB3 CADM1 CADM3 CALM1 CALML5 CALR CAMK2B CAMK2D CAMK2G CAMKV CAND1 CANX CAP1 CAPZA1 CAPZA2 CAPZB CASK CASP14 CAT CCT2 CCT3 CCT4 CCT5 CCT6A CCT7 CCT8 CD200 CD81 CDC42 CDC50A CDC5L CDH2 CDSN CELSR3 CEP170 CFL1 CHMP4B CIRBP CKAP4 CKAP5 CKB CLASP1 CLASP2 CLSTN3 CLTB CLTC CMAS CMIP CNDP2 CNR1 CNRIP1 CNTF CNTN1 CNTNAP1 CNTNAP5 COPS4 CORO1A CORO1C COTL1 CPE CRABP1 CRIP2 CRMP1 CS CSNK1G3 CSNK2A1 CSNK2B CSTA CTNNA2 CTNNB1 CTNND1 CTNND2 CTSD CXADR CYFIP2 DAAM1 DBN1 DCD DCHS1 DCLK1 DCLK2 DCTN2 DCX DCXR DDAH2 DDX1 DHCR7 DISP2 DLG5 DLST DNAJA1 DNAJA2 DNER DNM1L DNM3 DPYSL2 DPYSL3 DPYSL4 DPYSL5 DSC1 DSC3 DSG1 DSP DSTN DTD1 DYNC1H1 DYNC1I2 DYNC1LI1 DYNLL1 ECEL1 ECHS1 EDIL3 EEF1A1 EEF1A2 EEF1B2 EEF1G EEF2 EHD1 EHD3 EIF2S1 EIF2S2 EIF2S3 EIF5B ELAVL2 ELAVL3 ELAVL4 ENO1 ENO2 EPB41 EPB41L3 EPHA3 EPHA4 EPHA5 EPHA6 EPHA7 EPHA8 EPHB1 EPHB2 ERC1 ERH FABP5 FAM171A2 FAM171B FARP1 FASN FAU FCF1 FGF13 FH FICD FLG FLG2 FLOT1 FLOT2 FSCN1 FSD1 FYN GANAB GAP43 GAPDH GAPDHS GDAP1 GDI1 GDI2 GFRA1 GLRX GNA11 GNA13 GNAI1 GNAI2 GNAI3 GNAO1 GNAQ GNAS GNAZ GNB1 GNB2 GNB4 GNG2 GNL3 GOLGA3 GOT2 GPC2 GPI GPRIN1 GRB2 GRID1 GRN GSK3B GSTP1 GTF2B H1-0 H1-10 H1-2 H1-5 H2AC4 H2AX H2AZ1 H2BC15 H4C1 HACD3 HADHA HADHB HBB HECA HINT1 HK1 HLA-A HLA-C HNRNPA1 HNRNPC HNRNPD HNRNPH1 HNRNPH2 HNRNPK HNRNPL HNRNPM HNRNPR HNRNPU HPX HRNR HS6ST1 HS6ST2 HSBP1 HSD17B10 HSD17B12 HSD17B4 HSP90AA1 HSP90AB1 HSP90B1 HSPA12A HSPA4 HSPA5 HSPA8 HSPA9 HSPD1 HSPE1 HSPH1 HYOU1 IDH1 IDH2 IFNGR1 IGF2BP1 IGF2BP2 IGF2BP3 IGFBP5 IGSF3 IL1RAP IL6ST ILF3 IMMT INA ISLR2 ITFG1 ITGB1 ITM2B ITM2C ITPR3 JAK1 JUP KHDRBS1 KIDINS220 KIF21A KIF2A KIF5B KIF5C KIRREL3 KPLCE KPNA6 KPNB1 KPRP KRAS KRT1 KRT10 KRT14 KRT16 KRT17 KRT19 KRT2 KRT23 KRT3 KRT33B KRT5 KRT6A KRT6C KRT73 KRT77 KRT78 KRT8 KRT80 KRT86 KRT9 L1CAM LAPTM4B LDHA LDHB LGALS7 LGI2 LIFR LIN7A LINGO1 LONP2 LRRC47 LRRC59 LRRC8A LRRN3 LRSAM1 LSS LYPLA2 MAP1A MAP1B MAP1LC3A MAP1LC3B MAP1S MAP2 MAP4 MAP6 MAP7 MAP7D1 MAPK8 MAPRE1 MAPRE2 MAPT MARCKS MARCKSL1 MARK1 MATR3 MDH1 MDH2 MDK MEAK7 MET MINAR1 MIPOL1 MMP24 MRPL22 MRPL30 MRPL33 MRPS12 MTCL3 MTFR1L MTPN MTX2 MUC16 MYH10 MYH9 MYL12A MYL6 MYO18A MYO5A NACA NAGK NAPB NCAM1 NCAM2 NCCRP1 NCKAP1 NCS1 NDRG4 NECAP1 NEDD4L NEFH NEFL NEFM NEO1 NES NGFR NIPSNAP1 NLGN2 NLGN4X NME1-NME2 NMT1 NNT NONO NOP16 NPEPPS NPM1 NRAS NRP1 NRP2 NRXN2 NSF NSG1 NSG2 NTRK2 NTRK3 NUMBL OGA OGDH OLA1 OPA1 OSBPL8 OTUB1 OXCT1 OXNAD1 P2RX3 P4HB PABPC1 PABPC4 PAFAH1B1 PAFAH1B2 PAFAH1B3 PALM PARK7 PCBP1 PCBP2 PCDH1 PCDH17 PCDH18 PCDH19 PCDHA1 PCDHA12 PCDHA2 PCDHA4 PCDHAC2 PCDHB10 PCDHB14 PCDHB15 PCDHB2 PCDHB5 PCDHGA10 PCDHGA3 PCDHGA6 PCDHGB4 PCDHGB6 PCDHGC4 PCM1 PCMT1 PCSK1N PDCD6IP PDHB PDIA3 PEBP1 PFDN5 PFKM PFKP PFN1 PFN2 PGAM1 PGD PGK1 PHB1 PHB2 PICK1 PIN1 PIP4K2A PIP4P1 PKM PKP1 PLCB1 PLD3 PLEC PLEKHO1 PLPPR1 PLPPR3 PLXNA1 PLXNA3 PLXNA4 PODXL2 PON1 PPIA PPIB PPP1CB PPP2CA PPP2R1A PPP2R2A PPP3CA PRDX1 PRDX2 PRDX3 PRDX5 PRDX6 PREP PRKACA PRKACB PRKAR1A PRKAR2A PRKAR2B PRKRA PRP4K PRPH PRSS1 PSMD12 PSMD8 PTK7 PTN PTPN1 PTPRA PTPRD PTPRF PTPRG PTPRJ PTPRN PTPRN2 PTPRO PTPRR PTPRS PYGB RAB10 RAB11B RAB14 RAB1A RAB1B RAB21 RAB2A RAB35 RAB39B RAB3A RAB3B RAB3C RAB4A RAB4B RAB5A RAB5B RAB5C RAB6A RAB6B RAB7A RAC1 RAC3 RALA RAN RAP1B RAP1GDS1 RAP2C RBBP6 RBFA RBM39 RBP1 RCN2 RDX RET RHOA RHOB RHOC RHOQ RNF130 RNF150 ROBO1 ROBO2 RP9 RPL10 RPL10A RPL11 RPL12 RPL13 RPL14 RPL15 RPL17 RPL19 RPL21 RPL22 RPL23 RPL23A RPL24 RPL26 RPL27A RPL28 RPL3 RPL30 RPL31 RPL32 RPL35 RPL36A RPL37A RPL38 RPL4 RPL6 RPL7 RPL8 RPL9 RPLP0 RPLP1 RPLP2 RPN1 RPN2 RPS10 RPS11 RPS13 RPS14 RPS15 RPS15A RPS16 RPS17 RPS18 RPS19 RPS2 RPS20 RPS23 RPS24 RPS25 RPS26 RPS27A RPS27L RPS28 RPS29 RPS3 RPS3A RPS4X RPS4Y1 RPS5 RPS6 RPS7 RPS8 RPS9 RPSA2 RRAS2 RRP12 RSPO2 RTN1 RTN4 RUFY3 S100A8 S100A9 SBF1 SBSN SCCPDH SCN2A SCN3A SCN3B SCN8A SCN9A SCRN1 SDCBP SEMA4C SEMA4F SEPTIN3 SEPTIN5 SEPTIN6 SEPTIN7 SERPINB12 SERPINE2 SFPQ SFRP1 SFXN3 SGCE SGPL1 SKP1 SLC18A3 SLC1A2 SLC22A17 SLC25A1 SLC25A11 SLC25A12 SLC25A13 SLC25A18 SLC25A22 SLC25A3 SLC25A4 SLC25A5 SLC25A6 SLC2A14 SLC3A2 SLC43A2 SLC4A10 SLC4A8 SLIT1 SLIT2 SLITRK1 SLITRK3 SMOC2 SMPD3 SNAP25 SNAP91 SNCA SNCG SNX12 SNX3 SOD1 SON SPINT2 SPRR1B SPTAN1 SPTBN1 SPTBN2 SRC SRCIN1 SRP9 SRRM1 SRRM2 ST13 STIP1 STMN1 STMN2 STUB1 STX12 STX1A STX1B STX7 STXBP1 SUCLA2 SUCLG1 SV2A SYN1 SYNCRIP SYNGR3 SYNM SYT1 SYT11 SYT13 SYT2 SYT3 SYT4 SYT5 SYT7 TAC1 TAGLN3 TAOK2 TBC1D10B TBCB TCP1 TENM1 TENM4 TF TFAM TFRC TGM3 THBS1 THSD7A TKT TMA16 TMEFF1 TMEFF2 TMEM132A TMEM132E TMEM200A TMOD2 TMSB4X TNFRSF21 TNIK TOLLIP TOMM70 TOP1 TPI1 TPM1 TPM2 TPM3 TRIM2 TRIM21 TRIM3 TRMT61B TSR1 TTN TUBA1A TUBA1B TUBB TUBB2A TUBB2B TUBB3 TUBB4A TUBB4B TUFM TXN TYRO3 UBA1 UBASH3B UBE2N UBR4 UCHL1 UNC5C UNK UQCRC2 USP5 VAMP2 VANGL2 VAPA VAT1 VAT1L VCP VDAC1 VDAC2 VDAC3 VGF VIM VPS35 WBP11 WDR1 WDR37 WDR47 WWP2 XPR1 XRCC5 XRCC6 YARS1 YBX1 YWHAB YWHAE YWHAG YWHAH YWHAQ YWHAZ ZC2HC1A ZCCHC17 ZDHHC9 ZNF593

Column: mmc10.xlsx-CUL3_wk7-Gene
Caption: S2 and S7, Data S5 and S6, and Tables S4, S5, S6, S7, S8, **S9**  Table S9. Interactor and non-interactor genes in the 19 individual IP and the 9 combined datasets, related to Figure 2
Genes (310): ABLIM1 ACOT7 ACTA1 ACTB ACTG1 ACTN4 ACTR3 ADD1 ADD2 AGAP1 ALDOA ANK2 ANXA2 AP3B2 AP3D1 AP3M1 AP3S1 ARF1 ARPC1A ARPC2 ARPC3 ARPC4 ATAT1 ATP1A3 ATP1B1 ATP5F1A ATP5F1B ATP5F1C ATP5PO ATP6V0A1 ATP6V1A ATP6V1B2 BASP1 BTBD1 CALM1 CALML5 CAMK2B CAMK2D CAMK2G CAMKV CAPZA1 CAPZA2 CAPZB CCT5 CCT7 CDC42 CDH2 CFL1 CKB CLTC CMAS CNTN1 CNTNAP1 COPS2 COPS3 COPS4 COPS5 COPS6 COPS7A COPS7B COPS8 CORO1C CORO2A CORO2B CRIP2 CRMP1 CTNNA2 CTNNB1 CTNND1 CTNND2 DBN1 DCD DCLK1 DCX DPYSL2 DPYSL3 DPYSL5 DSC1 DSG1 DSP DYNC1H1 DYNLL2 EEF1A2 EFHD2 EIF2S1 EIF5A ENO1 ENO2 EPB41 EPB41L1 EPB41L3 ERC1 FARP1 FAU FLII FMNL2 FSCN1 FTSJ3 GAP43 GAPDH GAPDHS GNAO1 GNAS GNB1 GNB2 GPS1 GRB2 GSTP1 GTPBP4 H1-10 H1-4 H2AC4 H2AZ1 H2BC15 HM13 HSBP1 HSP90AA1 HSP90AB1 HSPA12A HSPA5 HSPA8 HSPA9 HSPD1 HSPE1 IDH1 IDH2 IGFBP5 INA JUP KIDINS220 KIF21B KIF2A KIF5C KLHL42 KPRP KRT8 L1CAM LRRC59 LRRFIP2 MAP1A MAP1B MAP1LC3A MAP2 MAP4 MAP6 MAP7 MAP7D1 MAPT MARK1 MARK2 MDH2 MDK MPRIP MRPL14 MRPL15 MRPL16 MRPL33 MRPS12 MYH10 MYH9 MYL12A MYL6 MYL6B MYO18A MYO1B MYO1C MYO5A NCAM1 NEFH NEFL NEFM NES NME1-NME2 NMT1 NOP16 PAFAH1B3 PCDHB16 PCDHGB6 PCMT1 PES1 PFN1 PFN2 PGAM2 PGK1 PKM PLEC PLEKHA5 PLXNA4 POTEE POTEJ PPIA PPP1CA PPP1R9B PRDX1 PRDX2 PRKAR2B PRP4K PRPH PTN RAB15 RAB3A RAB5C RAB7A RABL6 RAC1 RAI14 RALA RBM39 RHOC RPL10 RPL11 RPL17 RPL22 RPL23 RPL23A RPL24 RPL26 RPL27A RPL31 RPL35 RPL36A RPL37A RPL38 RPL9 RPN1 RPS10 RPS11 RPS13 RPS14 RPS15 RPS15A RPS16 RPS17 RPS18 RPS19 RPS2 RPS20 RPS23 RPS24 RPS25 RPS26 RPS27A RPS28 RPS29 RPS3 RPS3A RPS4X RPS4Y1 RPS5 RPS6 RPS7 RPS8 RPS9 RSPO2 RUFY3 S100A8 S100A9 SERPINB12 SFRP1 SLC25A5 SLC25A6 SLIT1 SMOC2 SNAP91 SNCG SPTAN1 SPTBN1 SPTBN2 SRCIN1 SRP14 SRP9 SRRM1 STMN2 SYNM SYT1 SYT11 SYT2 TBC1D10B TCOF1 TFAM THSD7A TMA16 TMOD1 TMOD2 TNIK TOP1 TPM1 TPM2 TPM3 TRIM21 TRIM3 TSR1 TUBA1A TUBA1B TUBB TUBB2A TUBB2B TUBB3 TUBB4A TUBB4B TXN UBA1 UCHL1 VGF VIM YWHAE YWHAG YWHAH YWHAZ ZC2HC1A

Column: mmc10.xlsx-HCN1_wk2-Gene
Caption: S2 and S7, Data S5 and S6, and Tables S4, S5, S6, S7, S8, **S9**  Table S9. Interactor and non-interactor genes in the 19 individual IP and the 9 combined datasets, related to Figure 2
Genes (898): ABAT ABCA13 ABLIM1 ABLIM2 ABLIM3 ACAT2 ACLY ACOT7 ACSL4 ACTA1 ACTB ACTBL2 ACTG1 ACTL6B ACTN1 ACTN2 ACTN4 ACTR10 ACTR1A ACTR2 ACTR3 ACTR3B ACVR1B ADD1 ADD2 ADD3 ADGRL3 AFAP1 AFDN AGAP1 AGAP3 AJM1 AKAP11 AKAP13 AKAP9 ALB ALDH18A1 ALYREF ANK1 ANK2 ANK3 ANKRD28 ANO2 ANXA2 AP2A1 AP2A2 AP2B1 AP2M1 AP3B2 AP3D1 APC2 APLP2 APOB APP ARGLU1 ARHGAP21 ARHGEF11 ARID3A ARID3B ARL8A ARL8B ARPC1A ARPC2 ARPC3 ARPC4 ARPC5 ARPC5L ARVCF ASAP1 ATAD3A ATP1A3 ATP1B1 ATP2B1 ATP5F1A ATP5F1B ATP5F1C ATP5MF ATP5MG ATP5PB ATP5PO ATP6V1A ATP6V1B2 ATP9A AZGP1 B3GALT2 BASP1 BCAS2 BCAT1 BCLAF1 BCO1 BTK C12orf57 C1QBP C1orf35 C2CD3 C3 CACNA2D1 CALM1 CALML3 CALML5 CAMK2D CAMK2G CAMKV CAMSAP2 CAMSAP3 CAND1 CANX CAP1 CAPRIN1 CAPZA1 CAPZA2 CAPZB CASK CASP14 CCDC88A CCDC88C CCT2 CCT3 CCT4 CCT5 CCT6A CCT7 CCT8 CDC42 CDC42BPB CDC5L CDH2 CENPV CEP170 CFL1 CFL2 CHMP1A CHMP1B CHMP2A CHMP3 CHMP4A CHMP4B CHMP5 CHRNA3 CHRNB4 CHTOP CIRBP CKAP4 CKAP5 CKB CLASP1 CLASP2 CLIP2 CLTA CLTB CLTC CMAS CMPK1 CNOT12 CNTNAP1 COPG2 CORO1C CORO2A CORO2B CPEB4 CRABP1 CRACD CRMP1 CSNK1A1 CSNK2A1 CSTF2 CTNNA1 CTNNA2 CTNNB1 CTNNBL1 CTNND1 CTNND2 CTSD CTTN CWC15 CYFIP2 DAAM1 DAB2IP DAPK1 DARS1 DBN1 DCD DCLK1 DCTN1 DCTN2 DCTN3 DCTN4 DCTN5 DCX DCXR DDAH2 DDX1 DDX17 DDX23 DDX3X DDX41 DDX5 DES DHX15 DHX29 DHX9 DICER1 DLG1 DLG4 DLG5 DMTN DNAJA1 DNAJA2 DNER DNM1L DOCK11 DOCK7 DPY30 DPYSL2 DPYSL3 DPYSL5 DSG1 DSP DST DSTN DYNC1H1 DYNLL1 DYNLL2 DYNLT1 EDC4 EDIL3 EEF1A1 EEF2 EFHD2 EFTUD2 EHD1 EIF2B1 EIF4A1 EIF4A3 EIF5A ELAVL2 ELAVL3 ELAVL4 ELOC ELOF1 ENAH ENO1 EPB41 EPB41L3 EPB41L5 EPHA5 EPRS1 ERC1 ERC2 ERH EWSR1 FAM89B FARP1 FARSA FASN FAU FBXO41 FHOD3 FLG FLG2 FLII FLNC FLOT1 FLOT2 FMNL2 FMR1 FRMD4A FRY FRYL FSCN1 FSD1 FSIP2 FTSJ3 FUS FUT7 FXR1 FYN G3BP2 GABARAP GABARAPL2 GAK GAP43 GAPDH GAS2L3 GDI2 GFRA1 GFRA2 GLIPR2 GNA11 GNA12 GNA13 GNAI1 GNAI2 GNAI3 GNAO1 GNAQ GNAS GNAZ GNB1 GNB2 GNL3 GOLGA4 GPC2 GPRIN1 GPX1 GRAMD1A GRB2 GRIP1 GRN GRSF1 GSK3B GSN GSTP1 GTF2I H1-0 H1-10 H1-2 H1-3 H1-4 H1-5 H2AC7 H2AX H2AZ1 H2BC15 H3-3A H3C1 H3C15 H4C1 HCN2 HCN3 HCN4 HECTD1 HERC1 HERC2 HIP1R HNRNPA1 HNRNPA2B1 HNRNPA3 HNRNPC HNRNPD HNRNPF HNRNPH1 HNRNPH2 HNRNPH3 HNRNPK HNRNPL HNRNPM HNRNPR HNRNPU HNRNPUL2 HP1BP3 HSBP1 HSD17B10 HSD17B12 HSP90AA1 HSP90AB1 HSP90B1 HSPA12A HSPA5 HSPA8 HSPA9 HSPB1 HSPD1 HSPH1 HUWE1 IARS1 IDH1 IFIT3 IGF1R IGF2BP1 IGF2BP2 IGF2BP3 ILF2 ILF3 INA IQSEC1 ITM2C JAK1 JAKMIP1 JAKMIP2 JUP KALRN KARS1 KCTD16 KCTD7 KHDRBS1 KIDINS220 KIF21B KIF26A KIF2A KIF3A KIF5A KIF5B KIF5C KIFAP3 KIRREL3 KLC2 KNTC1 KPNB1 KPRP KRAS KRT1 KRT10 KRT14 KRT16 KRT17 KRT18 KRT19 KRT2 KRT31 KRT34 KRT36 KRT4 KRT5 KRT6C KRT73 KRT77 KRT78 KRT8 KRT80 KRT9 L1CAM LACTB LCN1 LDHB LIG3 LIMA1 LIMCH1 LIN7A LIX1L LLPH LMO7 LNPEP LRCH2 LRCH4 LRPPRC LRRC49 LRRC59 LRRFIP1 LRRFIP2 LSAMP LZTS1 LZTS2 MACF1 MACROH2A1 MAP1A MAP1B MAP1LC3B MAP1S MAP2 MAP4 MAP4K4 MAP6 MAP7 MAP7D1 MAPK8IP1 MAPK8IP2 MAPK8IP3 MAPRE1 MAPRE2 MAPRE3 MAPT MARK1 MARK2 MATR3 MCCC2 MCRS1 MCTP2 MDH2 MDK METTL17 MIA3 MIB1 MICAL3 MOAP1 MPG MPRIP MRPL14 MRPL22 MTCL2 MTCL3 MTUS2 MVP MYCBP2 MYEF2 MYH10 MYH11 MYH13 MYH7B MYH9 MYL12A MYL12B MYL6 MYL6B MYL9 MYO18A MYO1B MYO1C MYO1D MYO5A MYO6 MYO9A NACA NAP1L1 NAP1L4 NAT10 NAV1 NAV2 NCAM1 NDEL1 NEFH NEFL NEFM NES NF2 NGFR NME1-NME2 NMT1 NOL12 NONO NOP16 NPM1 NRP1 NSF NSG1 NSG2 NUCLEOLIN NUMA1 OPA1 OSBPL6 OSBPL8 P2RX3 PABPC1 PABPC4 PAFAH1B3 PAK5 PALM PALM2AKAP2 PARK7 PARP1 PCBP1 PCBP2 PCDHA8 PCDHB15 PCDHB2 PCDHB7 PCDHGB6 PCM1 PCMT1 PCNT PDCD6IP PDE4DIP PDIA3 PDZD11 PEAK1 PES1 PEX14 PEX5L PFKM PFN1 PFN2 PGAM5 PGK1 PHB1 PHB2 PHF6 PHGDH PIP PKM PKP4 PLCB1 PLCB4 PLD3 PLEC PLEKHA5 PLEKHA6 PLEKHO1 PLXNA4 PMEL PNMA1 POLDIP3 POTEF POTEI POTEJ PPFIA2 PPIA PPP1CA PPP1CB PPP1CC PPP1R12A PPP1R12B PPP1R12C PPP1R18 PPP1R9A PPP1R9B PPP2CA PPP2R1A PPP3CC PPP6C PRDX1 PRDX2 PRDX5 PRKAR2A PRKAR2B PRKG2 PRKRA PRP4K PRPF19 PRPF3 PRPF4 PRPF6 PRPF8 PRPH PRR36 PSAP PSMC1 PSMC3 PSMC4 PSMC5 PSMD1 PSMD11 PSMD12 PSMD2 PSMD3 PSMD4 PTN PTPRA PTPRS PYGB PYGM RAB10 RAB14 RAB1A RAB2A RAB35 RAB3A RAB6A RAB7A RABL6 RAC1 RAI14 RALB RALY RAN RAP1B RAP1GDS1 RASAL2 RBBP6 RBM14 RBM25 RBM39 RBMX RCN1 RCN2 RHOA RHOB RHOC RHOQ RHOT1 RIMS2 RNPS1 ROBO2 RPL10 RPL10A RPL11 RPL12 RPL13 RPL13A RPL14 RPL15 RPL17 RPL18 RPL18A RPL19 RPL21 RPL22 RPL23 RPL23A RPL24 RPL26 RPL27 RPL27A RPL28 RPL3 RPL30 RPL31 RPL32 RPL34 RPL35 RPL35A RPL36A RPL37A RPL38 RPL39 RPL4 RPL5 RPL6 RPL7 RPL7A RPL8 RPL9 RPLP0 RPLP1 RPLP2 RPN1 RPN2 RPS10 RPS11 RPS12 RPS13 RPS14 RPS15 RPS15A RPS16 RPS17 RPS18 RPS19 RPS2 RPS20 RPS23 RPS24 RPS25 RPS26 RPS27A RPS28 RPS29 RPS3 RPS3A RPS4X RPS4Y1 RPS5 RPS6 RPS7 RPS8 RPS9 RPSA RTCB RTN4 RTRAF RUFY3 RUVBL1 S100A7 S100A8 S100A9 SAFB SANBR SART1 SCAPER SDK1 SEC13 SEC16A SEC31A SEMA4C SEPTIN11 SEPTIN7 SERPINB3 SF3B1 SF3B2 SF3B3 SFPQ SFRP1 SFXN3 SGPL1 SH3BGRL2 SIPA1L2 SIPA1L3 SKP1 SLC25A1 SLC25A11 SLC25A13 SLC25A22 SLC25A3 SLC25A4 SLC25A5 SLC25A6 SLC30A1 SLC4A8 SLIT1 SLIT2 SNPH SNRNP200 SNRNP40 SNRPB2 SNRPD2 SNRPD3 SNU13 SON SORBS1 SORBS2 SPECC1L SPIRE1 SPTAN1 SPTBN1 SPTBN2 SPTBN4 SRCIN1 SRGAP1 SRGAP2 SRP14 SRP9 SRRM1 SRRM2 SSBP1 SSH1 ST7 STAMBP STMN2 STOML2 STXBP1 SUB1 SUGP2 SVIL SYNE1 SYNGAP1 SYNM SYT1 SYT11 SYT7 TAF2 TAGLN3 TANC2 TBC1D10B TBC1D19 TCOF1 TCP1 THRAP3 THSD7A TJP1 TMA16 TMCC1 TMCC2 TMCC3 TMOD1 TMOD2 TMOD3 TOP1 TPGS1 TPM1 TPM3 TPM4 TRA2B TRIM21 TRIM28 TRIM3 TRIM71 TRIO TRIOBP TSR1 TTN TUBA1A TUBA1B TUBB TUBB2A TUBB2B TUBB3 TUBB4A TUBB4B TUFM TWF1 TWF2 TXN U2SURP UBA1 UBR4 UCHL1 USP27X USP5 VANGL2 VAPA VAPB VAT1 VCP VDAC1 VDAC2 VGF VIM VPS28 VPS4A VTA1 WASHC2A WDR1 WDR47 XPR1 XRCC1 XRCC5 XRCC6 YBX3 YME1L1 YWHAB YWHAE YWHAG YWHAH YWHAQ YWHAZ ZBTB43 ZC2HC1A ZCCHC17 ZNF593

Column: mmc10.xlsx-HCN1_wk3-Gene
Caption: S2 and S7, Data S5 and S6, and Tables S4, S5, S6, S7, S8, **S9**  Table S9. Interactor and non-interactor genes in the 19 individual IP and the 9 combined datasets, related to Figure 2
Genes (619): ABAT ABLIM1 ABLIM2 ABLIM3 ACAT1 ACAT2 ACLY ACOT7 ACTB ACTBL2 ACTC1 ACTG1 ACTN4 ACTR10 ACTR1A ACTR2 ACTR3 ADD1 ADD2 ADD3 AFAP1 AFDN AGAP1 AGAP3 AKAP12 AKAP9 ALB ALDH18A1 ALDOA ANK2 ANK3 ANKRD28 ANXA2 AP2A1 AP2A2 AP2B1 AP2M1 ARF4 ARGLU1 ARHGAP21 ARID3A ARID3B ARL8A ARPC1A ARPC2 ARPC3 ARPC4 ARPC5 ARPC5L ARVCF ATP1A3 ATP2B1 ATP5F1A ATP5F1B ATP5F1C ATP5F1D ATP5MF ATP5MG ATP5PB ATP5PO ATP6V0A1 ATP6V1A ATP6V1B2 BASP1 BTBD10 C19orf53 C3 CACNA2D1 CALM1 CALML5 CAMK2B CAMK2D CAMK2G CAMKV CAMSAP3 CAND1 CANX CAPZA1 CAPZA2 CAPZB CARMIL3 CASK CCNY CCT2 CCT3 CCT4 CCT5 CCT6A CCT7 CCT8 CDC42 CDC42BPB CDC5L CDH2 CENPV CEP170 CFL1 CFL2 CHD9 CHMP2A CHMP4B CHMP5 CKAP4 CKAP5 CKB CLASP1 CLASP2 CLIP1 CLIP2 CLTB CLTC CMAS CNTFR CNTN1 CNTNAP1 CORO1C CORO2A CORO2B CRABP1 CRACD CRIP2 CRMP1 CTNNA2 CTNNB1 CTNNBL1 CTNND1 CTNND2 CTSD CTTN CWC15 DAPK1 DBN1 DCD DCLK1 DCTN1 DCTN2 DCX DDX17 DDX3X DDX5 DES DHX15 DHX9 DMTN DNM3 DOCK7 DPYSL2 DPYSL3 DPYSL5 DSG1 DSP DST DYNC1H1 DYNLL1 EDIL3 EEF1A2 EEF1G EEF2 EFHD2 EFTUD2 ELAVL3 ELAVL4 ENO1 EPB41 EPB41L1 EPB41L3 EPB41L5 EPHA5 ERC2 ERH FAM89B FARP1 FASN FAU FGF13 FLG2 FLII FLOT1 FLOT2 FMNL2 FMR1 FRYL FSCN1 FSD1 FTSJ3 FYN GABARAPL1 GABARAPL2 GANAB GAP43 GAPDH GDAP1 GDI1 GIT1 GLIPR2 GNA13 GNAI1 GNAI2 GNAI3 GNAO1 GNAQ GNAS GNAZ GNB1 GNB2 GNG2 GNL3 GPC2 GPRIN1 GRAMD1A GSTP1 GTF2I GTPBP4 H1-0 H1-10 H1-2 H1-4 H1-5 H2AC18 H2AC4 H2AX H2BC15 H3-4 H4C1 HCN2 HCN3 HCN4 HIP1R HK1 HNRNPA0 HNRNPA1 HNRNPA2B1 HNRNPA3 HNRNPC HNRNPD HNRNPF HNRNPH1 HNRNPH2 HNRNPH3 HNRNPK HNRNPM HNRNPU HP1BP3 HSBP1 HSD17B10 HSD17B12 HSP90AA1 HSP90AB1 HSPA12A HSPA4L HSPA5 HSPA8 HSPA9 HSPD1 HSPE1 IDH1 IDH2 IGF2BP1 IGF2BP2 IGF2BP3 ILF2 ILF3 INA IQSEC1 ITM2C JAKMIP1 JAKMIP2 JUP KALRN KCTD16 KIDINS220 KIF21B KIF2A KIF5C KPNB1 KPRP KRAS KRT1 KRT10 KRT13 KRT14 KRT16 KRT17 KRT18 KRT2 KRT222 KRT3 KRT31 KRT5 KRT6A KRT77 KRT78 KRT8 KRT9 L1CAM LACTB LDHA LDHB LIG3 LIMA1 LIMCH1 LIN7A LIX1L LRPPRC LRRFIP1 LRRFIP2 LSAMP MACF1 MAP1A MAP1B MAP1LC3B MAP2 MAP4K4 MAP6 MAP7D1 MAPK8IP2 MAPK8IP3 MAPRE3 MAPT MARCKSL1 MARK1 MARK3 MATR3 MCCC2 MIA3 MPG MPRIP MRPL14 MTCL3 MTUS2 MYEF2 MYH10 MYH9 MYL12A MYL12B MYL6 MYL6B MYO18A MYO1B MYO1C MYO5A NACA NAP1L4 NAV1 NCAM1 NEFH NEFL NEFM NES NIPSNAP1 NOL12 NONO NOP16 NPM1 NRAS NRP1 NSF NSG1 NSG2 NTRK2 NUCLEOLIN OSBPL6 P2RX3 PAFAH1B3 PAK5 PALM PALM2AKAP2 PARP1 PCBP1 PCDHA11 PCDHB2 PCDHGB4 PCDHGB6 PCM1 PDCD6IP PDIA3 PDZD11 PEX5L PFKM PFN1 PGAM5 PGD PGK1 PHB1 PHB2 PI4KA PIP PKM PKP4 PLCB1 PLCB4 PLD3 PLEC PLEKHA5 PLEKHA6 PLEKHO1 PLXNA1 PLXNA3 PLXNA4 POTEF PPIA PPP1CA PPP1CB PPP1CC PPP1R12A PPP1R18 PPP1R9A PPP1R9B PPP2R1A PPP2R2A PRDX1 PRDX2 PRDX3 PRDX5 PRKACA PRKAR2A PRKDC PRKRA PRP4K PRPF19 PRPF8 PRPH PRSS1 PSMD11 PTN PTPRS PYGB PYGM RAB10 RAB11FIP2 RAB14 RAB1A RAB2A RAB35 RAB6B RAB7A RAC1 RAI14 RALA RALY RAP1A RAP2C RBBP6 RBM39 RBMX RHOC RPL10 RPL10A RPL11 RPL12 RPL13 RPL13A RPL14 RPL15 RPL17 RPL18 RPL18A RPL19 RPL21 RPL23 RPL23A RPL24 RPL26 RPL27A RPL28 RPL29 RPL3 RPL30 RPL31 RPL32 RPL35 RPL35A RPL36A RPL37A RPL38 RPL4 RPL6 RPL7 RPL7A RPL7L1 RPL8 RPL9 RPLP0 RPLP1 RPLP2 RPN1 RPS10 RPS11 RPS13 RPS14 RPS15 RPS15A RPS16 RPS17 RPS18 RPS19 RPS2 RPS20 RPS23 RPS24 RPS25 RPS26 RPS27A RPS29 RPS3 RPS3A RPS4X RPS4Y1 RPS5 RPS6 RPS7 RPS8 RPS9 RRP12 RTN4 RUFY3 S100A7 S100A9 SAFB SEMA4C SEPTIN6 SF3B1 SFPQ SFRP1 SH3BGRL2 SIPA1L2 SIPA1L3 SLC25A11 SLC25A13 SLC25A3 SLC25A4 SLC25A5 SLC25A6 SLC2A14 SLC4A8 SNCG SNRNP200 SORBS1 SORBS2 SPECC1 SPECC1L SPIRE1 SPTAN1 SPTBN1 SPTBN2 SPTBN4 SRC SRCIN1 SRRM1 SRRM2 ST13 STMN1 STMN2 STOML2 STXBP1 SVIL SYNE1 SYNM SYT1 SYT11 TAGLN3 TANC2 TBC1D10B TCOF1 TCP1 TJP1 TMA16 TMCC1 TMOD1 TMOD2 TMOD3 TNIK TOP1 TPM1 TPM3 TPM4 TRA2B TRIOBP TSR1 TUBA1A TUBA1B TUBB TUBB2A TUBB2B TUBB3 TUBB4A TUBB4B TUFM TWF1 UBA1 UCHL1 UQCRC2 USP27X VAMP2 VANGL2 VAT1 VAT1L VCP VDAC2 VDAC3 VGF VIM VPS35 VPS4A VTA1 WBP11 WDR1 WDR47 XRCC5 XRCC6 YME1L1 YWHAE YWHAG YWHAH YWHAQ YWHAZ ZC2HC1A ZCCHC17 ZNF593

Column: mmc10.xlsx-HCN1_wk4-Gene
Caption: S2 and S7, Data S5 and S6, and Tables S4, S5, S6, S7, S8, **S9**  Table S9. Interactor and non-interactor genes in the 19 individual IP and the 9 combined datasets, related to Figure 2
Genes (562): ABAT ACLY ACOT7 ACTA1 ACTB ACTBL2 ACTG1 ACTN4 ACTR1A ACTR2 ACTR3 ADD1 ADD2 ADD3 AGAP1 AGAP3 AKAP9 ALB ALDH18A1 ALDOA ANK2 ANKRD28 ANXA2 AP2A1 AP2A2 AP2B1 AP2M1 AP2S1 AP3B2 AP3D1 AP3M1 APLP2 APP ARF1 ARF4 ARGLU1 ARID3A ARID3B ARPC1A ARPC2 ARPC3 ARPC4 ARPC5L ATAT1 ATP1A3 ATP1A4 ATP1B1 ATP2B1 ATP5F1A ATP5F1B ATP5F1C ATP5PO ATP6V1A BANF1 BASP1 BTBD10 C19orf53 C1QBP C1QC C3 CACNA2D1 CALM1 CAMK2B CAMK2D CAMK2G CAMKV CAPZA1 CAPZA2 CAPZB CCT4 CCT5 CCT7 CDC42 CDC42BPB CDC5L CDH2 CDSN CENPV CEP170 CFL1 CFL2 CHD9 CHMP1A CHMP1B CHMP2A CHMP3 CHMP4B CHMP5 CHRNA3 CKAP4 CKAP5 CKB CLASP1 CLASP2 CLIP1 CLIP2 CLIP4 CLTB CLTC CMAS CNTN1 CORO1C CORO2A CORO2B CRABP1 CRMP1 CS CTNNA2 CTNNB1 CTNND1 CTNND2 CTTN CWC15 DBN1 DCD DCLK1 DCTN1 DCTN2 DCX DDX41 DDX56 DLAT DLG5 DOCK7 DPYSL2 DPYSL3 DPYSL4 DPYSL5 DSC1 DSG1 DSP DST DSTN DYNC1H1 DYNLL1 DYNLL2 EDIL3 EEF1A2 EFHD2 ELAVL2 ELAVL3 ELAVL4 ENO1 EPB41 EPB41L1 EPB41L3 EPB41L5 EPHA5 ERC1 FABP5 FAM167A FAM171A2 FAM89B FARP1 FASN FAU FLG2 FLII FLOT2 FMNL2 FMR1 FRY FRYL FSCN1 FSD1 FXR2 GAP43 GAPDH GDI1 GNAI1 GNAI2 GNAO1 GNAQ GNB1 GNB2 GNG2 GNL2 GNL3 GPC2 GRB2 GRN GSTP1 GTF2I H1-0 H1-10 H1-2 H1-3 H1-5 H2AC7 H2AZ1 H2BC15 H3-4 H4C1 HCN2 HCN3 HCN4 HIP1R HK1 HLA-C HNRNPC HNRNPD HNRNPH1 HNRNPK HNRNPM HNRNPU HP1BP3 HSP90AA1 HSP90AB1 HSPA12A HSPA5 HSPA8 HSPA9 HSPD1 IDH1 IDH2 IGF2BP1 IGF2BP2 IGF2BP3 IGFBP5 ILF2 ILF3 INA ITM2C JAKMIP1 JAKMIP2 JAKMIP3 JUP KCTD7 KHDRBS3 KIDINS220 KIF21B KIF2A KIF5C KIRREL3 KPRP KRAS KRT1 KRT10 KRT14 KRT15 KRT16 KRT17 KRT19 KRT2 KRT4 KRT5 KRT6A KRT6B KRT6C KRT72 KRT77 KRT78 KRT8 KRT80 KRT9 L1CAM LACTB LIG3 LIMA1 LRCH4 LRRC59 LRRFIP2 LZTS1 MACF1 MAP1B MAP1LC3A MAP1LC3B MAP2 MAP3K4 MAP6 MAP7 MAP7D1 MAPK8IP3 MAPT MARCKS MARK1 MARK2 MARK3 MATR3 MCCC2 MDH2 MDK MIA3 MIB1 MOAP1 MPG MPRIP MRPL14 MRPL15 MRPL22 MRPL33 MRPS12 MTCL3 MTUS2 MYH10 MYH9 MYL12A MYL6 MYL6B MYO18A MYO1B MYO1C MYO5A MYO5B NAT10 NCAM1 NEFH NEFL NEFM NES NIPSNAP1 NOP16 NPM1 NRP1 NSF NSG1 NSG2 NTRK2 NUCLEOLIN OSBPL6 P2RX3 PABPC1 PABPC4 PAFAH1B3 PALM PCBP1 PCDHA4 PCDHB15 PCDHB2 PCDHGB4 PCDHGB6 PCM1 PCMT1 PDIA3 PEX5L PFN1 PFN2 PGK1 PHB1 PHB2 PIP PKM PLCB1 PLCB4 PLD3 PLEC PLEKHA5 PLEKHO1 PLPPR1 PLXNA4 POTEF POTEJ PPIA PPP1CC PPP1R12A PPP1R9A PPP1R9B PPP6R2 PRDX1 PRDX2 PRDX5 PRKACB PRKAR1A PRKAR2A PRKAR2B PRKRA PRP4K PRPF8 PRPH PRSS1 PTN PTPRO PTPRS PYGB RAB11FIP2 RAB14 RAB1A RAB2A RAB3C RAB4B RAB5C RAB6A RAB7A RABL6 RAI14 RALA RASAL2 RBBP6 RBFA RBM39 REPS1 RHOC RP9 RPL10 RPL10A RPL11 RPL12 RPL13 RPL13A RPL14 RPL15 RPL17 RPL18 RPL18A RPL19 RPL21 RPL22 RPL23 RPL23A RPL24 RPL26 RPL27 RPL27A RPL28 RPL29 RPL3 RPL30 RPL31 RPL32 RPL34 RPL35 RPL35A RPL36 RPL36A RPL37A RPL38 RPL4 RPL6 RPL7 RPL7A RPL7L1 RPL8 RPL9 RPLP0 RPLP1 RPLP2 RPS10 RPS11 RPS13 RPS14 RPS15 RPS15A RPS16 RPS17 RPS18 RPS19 RPS2 RPS20 RPS23 RPS24 RPS25 RPS26 RPS27A RPS29 RPS3 RPS3A RPS4X RPS4Y1 RPS5 RPS6 RPS7 RPS8 RPS9 RRP12 RTN1 RTN3 RTN4 S100A7 SAFB SCN5A SCRN1 SEC31A SEPTIN3 SEPTIN7 SERPINB12 SFRP1 SH3BGRL2 SKP1 SLC25A11 SLC25A13 SLC25A3 SLC25A4 SLC25A5 SLC25A6 SLX9 SMC3 SNCG SNPH SORBS1 SPECC1L SPTAN1 SPTBN1 SPTBN2 SRCIN1 SRP14 SRP9 SRRM1 SRRM2 STMN1 STOML2 STX1B STXBP1 SVIL SYNE1 SYNM SYT11 TANC2 TBC1D10B TCOF1 TCP1 TFAM TFG THSD7A TMA16 TMCC1 TMCC2 TMCC3 TMEM132A TMOD1 TMOD2 TMOD3 TNIK TOP1 TPI1 TPM1 TPM3 TPM4 TRIM21 TSG101 TSR1 TUBA1A TUBA1B TUBB TUBB2B TUBB3 TUBB4A TUFM TXN UBA1 UCHL1 USP27X VAMP2 VAT1 VCP VDAC2 VGF VIM VPS4A VTA1 WBP11 WDR1 WDR47 XPR1 YME1L1 YWHAE YWHAG YWHAH YWHAQ YWHAZ ZC2HC1A ZCCHC17 ZNF593
